Paper: PMC6465381
Source: Rummagene, which extracts columns of genes from supplementary tables. Genes are given as human symbols even where the study used another organism, and not in the table's order.

Column: 41598_2019_42581_MOESM2_ESM.xlsx-PMA_vs_Vehicle-Symbol
Caption: express cPKCα and nPKCs δ and ε, as well as DAG/PMA-unresponsive aPKCs ζ and ι**1**  Supplemental Table 1
Genes (1598): A4GALT, AADAC, ABCA1, ABCA2, ABCA7, ABCB8, ABCB9, ABCD1, ABHD17A, ABHD8, ABLIM3, ABR, ABTB1, ABTB2, ACADS, ACOT11, ACSL5, ACTN4, ACVR2B, ADAM8, ADAMTS10, ADAMTSL4, ADGRE2, ADGRE5, ADGRF4, ADGRG1, ADORA2A, ADRM1, AFAP1L1, AGO2, AGPAT2, AGPAT4, AGRN, AGTRAP, AHDC1, AHNAK, AHNAK2, AIFM3, AIP, AJUBA, AKAP12, AKAP13, AKAP5, ALDH16A1, ALOXE3, ALPK2, ALS2CL, ALX4, AMDHD2, AMH, AMIGO3, AMOTL1, AMOTL2, AMPD3, ANAPC11, ANGPTL4, ANK3, ANKMY1, ANKRD11, ANKRD12, ANKRD13D, ANKRD37, ANKS4B, ANKZF1, ANPEP, ANTKMT, ANTXR2, AOX1, AP5Z1, APBA3, APBB1, APOL1, APOL2, AQP11, ARAP1, AREG, ARHGAP22, ARHGAP27, ARHGAP31, ARHGAP42, ARHGDIA, ARHGEF1, ARHGEF10L, ARHGEF16, ARHGEF2, ARHGEF26, ARHGEF4, ARHGEF5, ARID3A, ARID3B, ARID5B, ARL14, ARL4C, ARL5B, ARL8A, ARMC5, ARMC6, ARPC1B, ARRDC1, ARRDC2, ARSA, ARV1, ASB4, ASGR1, ASIC3, ASL, ASPHD1, ASPNAT, ASS1, ATAD3A, ATG2A, ATOH8, ATOSA, ATOSB, ATP13A1, ATP13A2, ATP2B4, ATP5F1D, ATP8B2, ATP9A, AUNIP, AVIL, AXIN1, AXIN2, AXL, B3GALT5, B3GAT3, B3GNT3, B3GNT5, B4GALNT4, B4GALT5, B4GALT6, BAAT, BACH1, BAD, BAHCC1, BATF2, BBC3, BBLN, BCAM, BCAR1, BCAR3, BCL2A1, BCL2L15, BCL3, BCL6, BCL7C, BCL9L, BCORL1, BEAN1, BEND6, BICC1, BIK, BIRC3, BIRC7, BMAL2, BMERB1, BMF, BMP2, BMP6, BNIP3L, BOK, BORCS8, BORCS8-MEF2B, BRAT1, BRI3, BRICD5, BRSK1, BSG, BTBD2, BTG1, C11orf86, C11orf91, C12orf57, C12orf60, C14orf93, C16orf46, C19orf25, C19orf33, C1QTNF1, C1orf159, C1orf21, C2CD2L, C2orf81, C3orf52, C3orf80, C4orf46, C6orf141, CA13, CA9, CABYR, CACFD1, CACNA1A, CACNB1, CACNG4, CACNG6, CACNG7, CACNG8, CACTIN, CAMSAP3, CAMTA2, CAPN1, CAPN10, CAPN12, CAPN15, CAPRIN2, CARD10, CARD19, CARD6, CASKIN2, CASTOR1, CAVIN2, CBLB, CBLN2, CBX2, CCBE1, CCDC120, CCDC121, CCDC124, CCDC146, CCDC22, CCDC24, CCDC57, CCDC61, CCDC68, CCDC80, CCDC88B, CCL20, CCNE2, CCNG2, CD274, CD320, CD44, CD55, CD59, CD68, CD70, CD82, CD9, CDC34, CDC42EP2, CDC42EP4, CDC42SE1, CDC6, CDC7, CDCP1, CDK18, CDK2AP2, CDK3, CDKL2, CDKN1A, CDKN2C, CEACAM1, CEBPB, CEBPD, CEMIP, CENPM, CEP170B, CERK, CERS1, CFB, CHCHD5, CHIC2, CHPF, CHPF2, CHST2, CHTF18, CIB1, CIC, CITED2, CITED4, CLCF1, CLCN7, CLDN15, CLDN4, CLEC4E, CLIP2, CLIP3, CLK3, CLMP, CLSTN3, CLUH, CMTM3, CNNM2, CNOT12, COL17A1, COL22A1, COL27A1, COL4A1, COL4A2, COL5A1, COL5A3, COL6A1, COL6A2, COL7A1, COMT, COMTD1, COPE, CORO1B, CORO2B, CORO7, COXFA4L3, CPA4, CPM, CPSF1, CREBRF, CRIP1, CRIP2, CRISPLD2, CRMP1, CROCC, CROT, CRTC1, CSF1, CSGALNACT2, CSNK1E, CSNK1G2, CSRNP1, CST1, CTDP1, CTDSP1, CTDSP2, CTSD, CTSL, CTSS, CTTNBP2NL, CXCL1, CXCL2, CXCL3, CXCL5, CXCL8, CYBA, CYP1A1, CYP26A1, CYP26B1, CYP27B1, CYP27C1, CYTH2, CYTH4, DACT2, DAPK3, DCAF15, DCDC2, DCLK1, DDIT4, DDR1, DEAF1, DEMA1, DENND6B, DEPDC7, DGCR6, DGCR6L, DGKD, DGKQ, DGKZ, DHRS3, DHRS9, DIO2, DIRAS1, DLG4, DLGAP4, DMPK, DMWD, DNAAF3, DNAJB4, DNAJB5, DNAJC5, DNASE1, DNPH1, DOC2A, DOCK4, DOCK6, DOHH, DOT1L, DPM3, DPP7, DRAP1, DSE, DTL, DUS3L, DUSP1, DUSP10, DUSP4, DUSP5, DUSP6, DUSP7, DVL1, DYRK1B, E2F2, E2F8, E4F1, EBF1, EBF4, ECE1, ECE2, ECI1, ECM1, EDN2, EEF1A2, EEF2, EEIG1, EFEMP1, EFHB, EFHD2, EFNA1, EFNA3, EFNB1, EFR3B, EGFL7, EGFR, EGLN2, EGR1, EHBP1L1, EHD1, EHD4, EHF, ELF3, ELK3, ELL, ELL2, ELOB, ELOVL7, EML2, EMP1, ENDOV, ENO2, EOMES, EPHA2, EPM2A, EPN1, EPS8L1, ERCC1, EREG, ERN1, ERRFI1, ESRRA, ETS1, EVA1A, EVPL, EXOC3L2, EXOSC5, F11R, F3, FA2H, FAAP100, FAAP20, FADS3, FAM110A, FAM110C, FAM111B, FAM117B, FAM174C, FAM193B, FAM78A, FAM89B, FASN, FBLIM1, FBRS, FBXL14, FBXL15, FBXL19, FBXL6, FBXO32, FBXO41, FBXO43, FBXO44, FBXO46, FBXO6, FBXW5, FBXW9, FCHO1, FDXACB1, FERMT1, FGFR3, FGFRL1, FHDC1, FHL3, FHOD1, FKBP8, FLCN, FLNA, FLT4, FLYWCH1, FMN2, FMNL1, FMNL2, FNDC3A, FNDC4, FNIP1, FOS, FOSB, FOSL1, FOXC2, FOXK1, FOXO1, FOXO3, FOXO4, FOXP1, FOXP4, FOXQ1, FRAT2, FRMD4B, FRMD5, FRMD6, FRMD8, FRS3, FSCN1, FST, FURIN, FYB1, FZD2, FZR1, G0S2, GAA, GAL, GALK1, GALNT10, GALNT4, GAREM1, GARRE1, GASK1B, GBP2, GCKR, GDF15, GDPD5, GDPGP1, GEM, GFPT2, GGA1, GGT1, GIGYF1, GIPR, GIT1, GJB3, GLI4, GLIPR1, GLIS2, GMIP, GNB1L, GNB2, GNPTG, GOLGA7B, GOLT1A, GPAA1, GPATCH11, GPATCH2L, GPC1, GPCPD1, GPR137, GPR153, GPR155, GPR157, GPR176, GPR35, GPRC5A, GPRC5C, GPSM1, GPX8, GRAMD1A, GRAMD2B, GRAMD4, GRB10, GRB7, GRIN2D, GRINA, GRIP2, GRK6, GRN, GSDMD, GTPBP1, GTPBP2, GUK1, H1-10, H2BC21, HAGH, HAGHL, HAPLN3, HAS3, HBP1, HCAR2, HDAC10, HDAC5, HDAC9, HECA, HELZ2, HENMT1, HES1, HFE, HGS, HID1, HIP1R, HIPK2, HIVEP2, HK2, HLA-A, HLA-E, HLA-F, HLF, HMGA1, HMGA2, HMGCS1, HNF1A, HNF1B, HOGA1, HOMER3, HOOK2, HOXA13, HPCAL1, HRH1, HS1BP3, HSD17B14, HSF1, HSF4, HSPA1B, HSPA4L, HSPA6, HSPB1, HSPBP1, ICAM1, ICOSLG, ID2, ID3, IDH3G, IDI1, IDUA, IER2, IER3, IFFO2, IFITM3, IFNAR2, IFNE, IFNGR2, IFNLR1, IFT27, IFT81, IGFBP1, IGFN1, IGHMBP2, IGSF10, IGSF8, IGSF9B, IKBKE, IKBKG, IL10RB, IL11, IL12A, IL17RC, IL22RA1, IL27RA, IL2RG, IL32, IL33R, IL4R, IL6R, INAVA, INF2, INHBA, INHBB, INSIG1, INTS1, IRAK2, IRF2BPL, IRF3, IRX3, ISG20, ISYNA1, ITGA2, ITGA3, ITGA5, ITGAX, ITGB3, ITGB4, ITGB8, ITPKC, ITPR3, ITPRIP, JAG1, JARID2, JOSD1, JOSD2, JUNB, JUP, KANK2, KATNB1, KBTBD8, KCNB1, KCNF1, KCNG1, KCNH1, KCNH3, KCNJ16, KCNK1, KCNN4, KCTD13, KDM3A, KDM4B, KDM6B, KDM7A, KDSR, KIAA0040, KIAA1217, KIAA1549L, KIF21B, KIF7, KIFC2, KIFC3, KLC2, KLF11, KLF12, KLF13, KLF16, KLF2, KLF3, KLF5, KLF6, KLF9, KLHDC7A, KLHL17, KLHL21, KLHL24, KLHL36, KLRC2, KMT2B, KMT5C, KRABD3, KRT15, KRT19, KRT80, KRT83, L1CAM, LAMA5, LAMB2, LAMB3, LAMC2, LAMC3, LAT2, LCP1, LDLR, LENG1, LENG8, LETM2, LGALS1, LGALS4, LHX1, LIAT1, LIF, LIMD2, LIME1, LIMK1, LLGL1, LLGL2, LMBR1L, LMF1, LMF2, LMNA, LMO7, LOC728743, LONP1, LPAR2, LPIN2, LRCH4, LRFN4, LRG1, LRP1, LRP10, LRP3, LRRC8A, LRRC8C, LSR, LTB, LTBP3, LTBP4, LTBR, LYPLA2, LZTS2, MAFF, MAFG, MAFK, MAMDC4, MAML3, MAMLD1, MANBA, MAP1A, MAP1LC3A, MAP1S, MAP2K2, MAP2K3, MAP2K6, MAP2K7, MAP3K10, MAP3K11, MAP3K13, MAP3K6, MAPK11, MAPK8IP2, MAPK8IP3, MARCHF9, MAST4, MB21D2, MBD3, MBD6, MBOAT7, MBP, MC1R, MCL1, MCM10, MCOLN1, MCRIP1, MCRIP2, MCTP1, MCTP2, MED15, MED16, MED20, MED25, MEF2B, MEF2D, MEIOC, MEIS3, MELTF, METRN, METRNL, METTL25, METTL27, MFGE8, MFHAS1, MFSD12, MGAM, MGAT4B, MGRN1, MIB2, MICAL1, MICAL2, MICALL2, MIDN, MIER2, MIF, MIIP, MLKL, MLLT6, MMP1, MMP10, MMP14, MMP17, MMP9, MN1, MNMIP1, MNS1, MNT, MOB2, MOK, MPG, MPST, MRAS, MRC2, MROH1, MROH6, MRPL41, MRPL43, MSC, MSMO1, MST1R, MT2A, MTARC1, MTSS1, MTUS1, MUC2, MUC5B, MVD, MVK, MVP, MXD1, MXD4, MXI1, MYADM, MYBL1, MYEOV, MYH9, MYLK, MYO15B, MYO7B, MYO9B, MZT2A, MZT2B, N4BP3, NAB2, NAP1L5, NAPRT, NARF, NATD1, NAV2, NAV3, NBL1, NCALD, NCF2, NCKAP5, NCKAP5L, NCLN, NCOA7, NDRG1, NDRG4, NDUFA11, NDUFA13, NDUFB7, NDUFS7, NDUFS8, NECTIN2, NEURL1B, NFATC1, NFATC2, NFIL3, NFKB1, NFKB2, NFKBIA, NFKBIB, NFKBID, NFKBIZ, NGEF, NHERF2, NHS, NHSL2, NIBAN2, NID1, NID2, NINJ1, NIPAL1, NKD2, NLRC5, NME3, NOC4L, NOL4L, NOP53, NOS1, NPC1, NPDC1, NPY1R, NPY4R, NR1D1, NR1H2, NR4A1, NR4A2, NR4A3, NRG4, NRIP3, NT5E, NTN1, NUBP2, NUDT16, NUDT22, NXPH4, OAF, OBSCN, OBSL1, ODC1, OGFR, OLR1, OPLAH, OPTN, OR51E1, ORAI1, OSBP2, OSBPL2, OSBPL5, OSMR, P2RX4, P2RY11, PABPC1L, PACS2, PAK4, PALM, PALMD, PALS1, PANK1, PANX1, PANX2, PAPLN, PAQR5, PAQR7, PAQR9, PARP2, PBLD, PBX1, PBXIP1, PCDH1, PCDH9, PCLO, PCOLCE, PDE11A, PDE4B, PDE8B, PDE9A, PDGFB, PDGFC, PDK1, PDK2, PDLIM2, PDLIM7, PDP1, PEG10, PEX16, PFKFB4, PFKL, PGAP6, PGGHG, PHC2, PHETA1, PHF21B, PHF7, PHLDA1, PHLDA2, PHLDB3, PI3, PIEZO1, PIGQ, PIK3CD, PIK3R3, PIM3, PITPNC1, PITPNM1, PITX1, PKD1, PKDCC, PKN1, PLA2G15, PLA2G6, PLAU, PLAUR, PLCD1, PLCE1, PLCH1, PLCXD2, PLEC, PLEK2, PLEKHA4, PLEKHG2, PLEKHG4, PLEKHG5, PLEKHH3, PLEKHM1, PLEKHM2, PLEKHM3, PLEKHN1, PLEKHO2, PLIN2, PLIN3, PLK2, PLK3, PLPP2, PLXNA1, PLXNA3, PLXNB2, PML, PMP22, PNKP, PNPLA6, PNPLA7, PNRC1, POC1B-GALNT4, PODXL, POLH, POLR3B, POLRMT, POU5F1, PPARD, PPDPF, PPFIA4, PPM1F, PPM1J, PPP1R12C, PPP1R13L, PPP1R14B, PPP1R15A, PPP1R16A, PPP1R18, PPP1R26, PPP1R35, PPP1R3C, PPP1R3F, PPP6R1, PRDM1, PRIMA1, PRKCG, PRKD2, PRMT1, PRMT2IP, PRODH2, PRR12, PRR5L, PRSS3, PRSS53, PRX, PSAPL1, PSD3, PSD4, PSG4, PSMG4, PSTK, PTAFR, PTGES, PTGS2, PTHLH, PTK6, PTOV1, PTPN23, PTPRB, PTPRH, PTPRJ, PTRH1, PUS3, PWWP2B, PXDN, PXN, PYCARD, QSOX1, QTRT1, R3HDM4, RAB11B, RAB3B, RAB43, RABAC1, RAET1G, RAI1, RALGDS, RANGAP1, RAP1GAP2, RAPGEF3, RARRES1, RASA2, RASA3, RASGEF1A, RASGRP3, RASSF6, RASSF7, RCAN1, RDH10, REC8, REEP6, RELA, RELB, RELL1, RELL2, RELT, REPS2, RERG, REXO1, RFNG, RFX1, RFX2, RFX3, RGL2, RGS17, RGS19, RHBDD3, RHBDF1, RHBDF2, RHBDL2, RHCG, RHEBL1, RHOB, RHOC, RHOF, RHOU, RHPN1, RIBC2, RICTOR, RIGI, RILP, RIMS4, RIN1, RNF122, RNF123, RNF126, RNF145, RNF19B, RNF217, RNF24, RNF43, RNF44, RNH1, RNPEPL1, ROS1, RPL29, RPL3, RPL36, RPLP1, RPS6KA5, RPS9, RRAS, RTN2, RTN4RL2, RUBCN, RUNX1, RUSC2, S100A16, S100A3, SACK1A, SACK1G, SALL4, SAMD4B, SAMD5, SARM1, SAV1, SBF1, SBNO2, SCAMP4, SCAND1, SCD5, SCN9A, SCNN1D, SCRIB, SCYL1, SDC4, SDCBP2, SDR16C5, SEC16B, SELENOM, SELENOO, SEMA3F, SEMA4B, SEMA4C, SEMA4D, SEMA6C, SEMA7A, SERINC2, SERINC5, SERPINA1, SERPINA3, SERPINB3, SERPINB7, SERPINB8, SERPINB9, SERPINE2, SERTAD1, SESN1, SESN2, SETMAR, SEZ6L2, SF3A2, SFN, SFRP4, SGCD, SGK2, SGPP2, SGSM1, SH2B3, SH2D1B, SH2D3A, SH2D5, SH3BGRL2, SH3BGRL3, SH3BP2, SH3GL1, SH3GLB2, SH3KBP1, SH3PXD2A, SH3TC1, SHANK3, SHARPIN, SHB, SHISAL1, SIGIRR, SIPA1, SIRT6, SIVA1, SIX5, SKIDA1, SKP2, SLC10A3, SLC12A7, SLC16A13, SLC16A2, SLC16A3, SLC17A1, SLC17A5, SLC1A4, SLC22A23, SLC22A5, SLC25A22, SLC25A37, SLC25A45, SLC26A11, SLC27A1, SLC27A3, SLC2A6, SLC33A2, SLC35E4, SLC35H1, SLC37A1, SLC38A10, SLC38A2, SLC39A13, SLC39A4, SLC3A1, SLC40A1, SLC43A1, SLC45A1, SLC45A3, SLC4A2, SLC4A3, SLC4A5, SLC52A2, SLC52A3, SLC66A1, SLC66A2, SLC67A1, SLC6A14, SLC6A15, SLC6A17, SLC6A6, SLC75A1, SLC7A2, SLCO4A1, SMOC1, SMOX, SMURF1, SNAPC2, SNCG, SNTB1, SNX18, SNX33, SNX9, SOCS3, SOD2, SORCS2, SOX13, SOX4, SOX8, SPAG4, SPATA17, SPATA2L, SPEG, SPHK1, SPINT1, SPNS1, SPNS2, SPOCD1, SPPL2B, SPRY1, SPRY2, SPRY4, SPSB1, SPSB3, SPTB, SQOR, SQSTM1, SRGAP3, SRSF10, SSH1, SSNA1, SSUH2, ST3GAL1, ST3GAL2, ST3GAL4, ST6GAL2, ST6GALNAC4, ST6GALNAC6, ST8SIA4, STARD4, STAT4, STAT5A, STC1, STC2, STING1, STK33, STOX1, STRA6, STX11, STX1A, SUN1, SUN2, SUOX, SYBU, SYCE1L, SYNGR2, SYNJ2, SYT12, SYT6, SYTL2, TAPBP, TAPBPL, TBC1D10A, TBC1D8, TBKBP1, TBL3, TBX2, TCF7, TCF7L1, TCIM, TCIRG1, TCP11L2, TECPR1, TEDC1, TEF, TELO2, TEN1, TEP1, TEPSIN, TESK1, TET1, TFF1, TFPI, TFPT, TGFB1, TGFB1I1, TGFB2, TGM2, THBD, TIAM2, TICAM1, TIGD2, TIGD5, TIMM13, TIMP1, TINAGL1, TINCR, TJP2, TLCD4, TLE3, TLE6, TLR4, TM4SF1, TM4SF19, TMC6, TMCC2, TMCC3, TMEM102, TMEM106A, TMEM132A, TMEM134, TMEM135, TMEM156, TMEM158, TMEM161A, TMEM201, TMEM259, TMEM37, TMEM51, TMEM53, TMEM54, TMEM86B, TMEM92, TMOD1, TMUB1, TNFAIP2, TNFAIP3, TNFRSF11A, TNFRSF19, TNFRSF25, TNFRSF9, TNIP1, TNIP2, TNK2, TNRC18, TNS1, TOR2A, TOR4A, TOX3, TP53I13, TPBG, TPRA1, TRABD, TRAF1, TRAF2, TRAF7, TRANK1, TRAPPC14, TRAPPC5, TRAPPC6A, TREX1, TRIAP1, TRIB1, TRIM11, TRIM2, TRIM34, TRIM36, TRIM6, TRIM62, TRIM67, TRIM8, TRPA1, TRPM2, TRPM6, TSC22D1, TSC22D3, TSC22D4, TSNARE1, TSPAN4, TSPO, TSSC4, TTLL3, TTYH3, TUBA4B, TUBGCP6, TWF2, TYMP, UBALD1, UBALD2, UBTD1, UBXN1, UBXN6, UCKL1, UCN2, UCP3, UGCG, ULK1, UPP1, USP35, UST, VASP, VAV3, VEGFA, VEGFC, VEGFD, VGLL4, VIPR1, VPS37B, VPS37D, VPS51, VPS9D1, VWA1, VXN, WASHC1, WDR13, WDR24, WDR45, WDR76, WDR81, WDR83, WDR90, WHRN, WIZ, WLS, WNT3, WSB1, XDH, XK, XYLT2, YIF1B, YIPF2, YJEFN3, YJU2B, YPEL2, ZBTB17, ZBTB45, ZBTB46, ZBTB7A, ZC3H12A, ZC3H12C, ZC3H3, ZDHHC1, ZDHHC12, ZDHHC24, ZDHHC8, ZER1, ZFHX2, ZFP36, ZFP36L1, ZFTA, ZFTRAF1, ZFYVE1, ZFYVE28, ZGPAT, ZMIZ1, ZMIZ2, ZNF10, ZNF205, ZNF213, ZNF354C, ZNF358, ZNF385A, ZNF395, ZNF446, ZNF469, ZNF483, ZNF488, ZNF519, ZNF524, ZNF585A, ZNF598, ZNF653, ZNF668, ZNF675, ZNF704, ZNF707, ZNF710, ZNF772, ZNF774, ZNF775, ZNF787, ZNF821, ZNF853, ZNF865, ZNHIT2, ZNRD2, ZSCAN2, ZSWIM4, ZSWIM8, ZYX

Column: 41598_2019_42581_MOESM2_ESM.xlsx-AJH836_vs_Vehicle-Symbol
Caption: express cPKCα and nPKCs δ and ε, as well as DAG/PMA-unresponsive aPKCs ζ and ι**1**  Supplemental Table 1
Genes (28): AREG, BMF, CBLN2, CCL20, DHRS9, DOC2A, DPM3, EDN2, FST, GJB3, HDAC5, IGFN1, KCNH1, MUC2, NIPAL1, PDLIM2, PLEKHA4, PSMG4, RELL2, ROS1, SALL2, SOX8, SPEG, SPTB, SRCIN1, STON1, SYT12, TINCR

Column: 41598_2019_42581_MOESM2_ESM.xlsx-AJH1512_vs_Vehicle-Symbol
Caption: express cPKCα and nPKCs δ and ε, as well as DAG/PMA-unresponsive aPKCs ζ and ι**1**  Supplemental Table 1
Genes (463): A4GALT, ABCA2, ABCA7, ABCB8, ABCD1, ABHD17A, ABTB1, ACADS, ACOT11, ADAM11, ADAMTS7, ADAMTSL4, ADAP1, ADCK5, ADGRL1, AGER, AGPAT2, AGRN, AGTRAP, AHDC1, AIFM3, ALDH16A1, ALDH4A1, AMDHD2, AMH, AMIGO3, ANAPC11, ANKLE1, ANKRD13D, ANTKMT, APBA3, AREG, ARHGAP33, ARHGEF1, ARID5A, ARMC6, ARSA, ASGR1, ASPHD1, ATAD3A, ATG2A, ATP13A2, ATP5F1D, B3GAT3, BAD, BATF2, BBC3, BBLN, BCAM, BCAR1, BCL7C, BORCS8, BORCS8-MEF2B, BRAT1, BRICD5, BRSK1, BTBD2, C11orf86, C12orf57, C19orf25, C19orf33, C1QL1, C1QTNF6, C1orf159, C21orf58, C2orf81, C6orf132, CACNA1G, CACNA1H, CACTIN, CAPN10, CAPN15, CARD10, CARD19, CASKIN2, CASTOR1, CBX2, CCDC102A, CCDC106, CCDC124, CCDC17, CCDC24, CCDC88B, CD320, CD70, CDC42BPG, CDC42EP1, CDH23, CDK2AP2, CDKN2D, CENPM, CHCHD5, CHLSN, CHTF18, CIC, CITED4, CLCN7, CLDN15, CLMB, COL18A1, COL6A2, COL7A1, COMTD1, COPE, CORO1B, CORO7, CPLANE2, CPSF1, CRB3, CRIP1, CRIP2, CROCC, CRTC1, CSNK1G2, CTSD, CYBA, D2HGDH, DAB2IP, DAGLA, DEAF1, DGCR6, DGCR6L, DGKQ, DGKZ, DOC2A, DOHH, DPM3, DPP7, DUS3L, DVL1, E4F1, EBF4, ECE2, ECI1, EGFL7, ELOB, ESRRA, EVI5L, EVPL, EXOSC5, FAAP100, FAAP20, FAM174C, FAM3A, FAM89B, FARSA, FASN, FBXL14, FBXL15, FBXW5, FBXW9, FCGBP, FCHO1, FIBCD1, FKBP8, FLCN, FLNA, FLT4, FLYWCH1, FLYWCH2, FOXC2, FSCN1, FZR1, GAA, GALK1, GAS2L1, GLIS2, GLYCTK, GNB1L, GPAA1, GPC1, GPR137, GPR157, GPR35, GPRC5C, GPSM1, GUK1, H1-10, HAGHL, HAPLN3, HDAC10, HDAC5, HELZ2, HEXIM2, HNF1A, HNF4A, HR, HSF4, HSPA6, HSPB1, HSPBP1, HSPG2, ID3, IDUA, IFITM3, IFT27, IGFLR1, IGFN1, IGSF9B, IL17RC, INF2, INTS1, JOSD2, KCNG1, KIF12, KIFC3, KLHL17, KMT5C, KRABD3, KRT83, KRT86, LAMA5, LGALS4, LIMD2, LIME1, LLGL2, LMF2, LMTK3, LRCH4, LRFN4, LRP3, LRP5, LTBP4, LYPLA2, MAMDC4, MAP1S, MAP3K11, MAPK8IP1, MBD3, MBOAT7, MCRIP1, MCRIP2, MED16, MEF2B, MEIS3, METRN, METRNL, METTL27, MIB2, MICALL2, MIF, MLST8, MMP17, MPG, MPND, MROH6, MRPL4, MRPL41, MRPL43, MT2A, MUC2, MUC5B, MVD, MXD3, MYO15B, MZT2A, MZT2B, NAPRT, NCKAP5L, NCLN, NCOR2, NDOR1, NDUFA11, NDUFA13, NDUFB7, NDUFS7, NDUFS8, NHERF2, NINJ1, NKD2, NME3, NOC4L, NOTCH1, NPDC1, NR1H2, NR2F1, NUBP2, NUDT22, NUDT8, NUPR1, NXPH4, OBSCN, OPLAH, OSBPL5, OSGIN1, P2RY11, PACSIN3, PAK4, PALM, PAXX, PCNX3, PDLIM2, PDLIM7, PEX16, PFKL, PGAP6, PGGHG, PHLDA3, PHLDB3, PIDD1, PIEZO1, PIGQ, PITX1, PKD1, PKMYT1, PKN3, PKP3, PLCD1, PLEC, PLEKHH3, PLEKHN1, PLXNB2, PML, POLD1, POLRMT, PPFIA3, PPP1R16A, PRODH2, PRR12, PRSS53, PSMB10, PSMG4, PTCH2, PTOV1, PYCR3, QTGAL, QTRT1, RABEP2, RAC3, RAI1, RASSF7, RECQL4, REEP6, RELL2, RFX1, RHBDD3, RHEBL1, RHPN1, RILP, RIN1, RNH1, RNPEPL1, RPL29, RPLP1, RPUSD1, RRAS, SAC3D1, SAMD11, SBF1, SBNO2, SCAF1, SCAND1, SCNN1D, SCO2, SCRIB, SDF2L1, SDSL, SELENOO, SEMA6B, SERINC2, SF3A2, SGSM1, SH3GL1, SHANK3, SHARPIN, SIGIRR, SIRT6, SIVA1, SIX5, SLC16A3, SLC16A6, SLC25A22, SLC27A1, SLC29A4, SLC33A2, SLC38A10, SLC39A13, SLC39A4, SLC45A1, SLC4A3, SLC52A2, SLC67A1, SLC75A1, SMTN, SNPH, SNX18, SPATA2L, SPDEF, SPEG, SPPL2B, SPSB3, SSNA1, SWSAP1, SYCE1L, TBL3, TCIRG1, TECPR1, TEDC1, TELO2, THAP7, THEM6, TICAM1, TIGD5, TLE6, TMEM132A, TMEM134, TMEM151A, TMEM184A, TMEM201, TMEM259, TMEM54, TMUB1, TNK2, TNRC18, TONSL, TOR2A, TP53I13, TRABD, TRAPPC5, TRAPPC6A, TREX1, TRMT2A, TRPM2, TSPAN4, TSPO, TSR3, TSSC4, TWF2, UBALD1, UBE2S, UBTD1, ULK1, UNC13D, VPS37D, VSTM2L, VWA1, WDR13, WDR24, WDR81, WDR83, WDR90, WDR97, WFS1, WHRN, XAB2, YIPF2, YJEFN3, ZC3H3, ZDHHC12, ZDHHC24, ZDHHC8, ZFYVE28, ZGPAT, ZNF213, ZNF354C, ZNF358, ZNF446, ZNF48, ZNF524, ZNF598, ZNF775, ZNHIT2, ZNRD2

Column: 41598_2019_42581_MOESM3_ESM.xlsx-TCGA_LUAD_filtered3-Gene_Name
Caption: Supplemental Table 2
Genes (224): ABCB9, ACOT11, ADAM8, AHNAK2, ALOXE3, AMIGO3, ANGPTL4, ANK3, AOX1, ARHGEF16, ARHGEF26, ARL14, ASPHD1, ASPNAT, ATAD3A, ATOH8, AXIN2, B3GNT3, B4GALNT4, BEAN1, BIK, BMAL2, C11orf86, C1orf21, C6orf141, CA9, CACNG4, CACNG7, CAPN12, CBX2, CCBE1, CCDC146, CCL20, CDKL2, CEACAM1, CEMIP, CENPM, CERS1, CFB, CHPF, CHTF18, CLDN4, COL17A1, COL22A1, COL7A1, COXFA4L3, CST1, CYP1A1, CYP27B1, CYP27C1, DCDC2, DIRAS1, DNAJB4, DNASE1, DUSP4, ECE2, EEF1A2, EFEMP1, EFHB, EFNA3, EPM2A, EVA1A, EXOSC5, FA2H, FBXL19, FBXL6, FBXO32, FBXO41, FERMT1, FGFR3, FMN2, FNDC4, GAL, GCKR, GJB3, GOLGA7B, GPR35, GRIN2D, HAGHL, HAPLN3, HLF, HMGA1, HMGA2, HMGCS1, HNF1A, HOGA1, HSF4, ID2, IKBKE, IL11, INAVA, INSIG1, ITGA2, ITGB4, KANK2, KCNB1, KCNJ16, KCNN4, KIFC2, KLF2, KLHL17, KRT15, KRT83, LHX1, LIME1, LIMK1, LSR, MAMDC4, MB21D2, MC1R, MEF2B, MGAM, MICALL2, MMP1, MMP10, MMP17, MMP9, MRAS, MROH6, MSMO1, MUC2, MUC5B, MYEOV, MYLK, MZT2A, NAP1L5, NARF, NCALD, NCF2, NCKAP5, NGEF, NPY1R, NPY4R, NRIP3, NT5E, NXPH4, OPLAH, PABPC1L, PALMD, PANX2, PCDH9, PDE8B, PDK1, PEG10, PHLDA2, PITX1, PKDCC, PLAU, PLCE1, PLEK2, PLEKHN1, PPFIA4, PPP1R14B, PPP1R35, PRIMA1, PRKCG, PRSS3, PRSS53, PSAPL1, PTGES, PTHLH, PTK6, PTPRH, RAB3B, RASGEF1A, RCAN1, REEP6, RERG, RGS17, RHBDL2, RHCG, RHPN1, RIMS4, RTN4RL2, SACK1A, SALL4, SCNN1D, SEMA4B, SERINC2, SESN1, SEZ6L2, SFN, SGCD, SGPP2, SKIDA1, SLC16A3, SLC39A4, SLC4A3, SLC52A2, SLC67A1, SLC6A17, SMOC1, SMOX, SOX4, SPAG4, SPTB, STARD4, STRA6, STX1A, SYNJ2, SYT12, TEF, TFF1, TGFB2, TIMP1, TMEM132A, TMEM156, TMEM158, TNFRSF25, TNFRSF9, TOX3, TPBG, TRPA1, TRPM2, TRPM6, TSC22D3, TTYH3, TUBA4B, UCN2, VIPR1, VPS37D, WNT3, XDH, ZNF704

Column: 41598_2019_Article_42581.nxml--PMA
Caption: of the genes regulated by PMA and the DAG-lactones. Figure 2A depicts the top **1**  Genes regulated by PMA, AJH-836, and AJH-1512. The top 25 up-regulated genes for each treatment are shownMIR711PSMG4DPM3SPEGSCAND1GPSM1TRAPPC5C14ORF80GNB1LCHTF18C9ORF16BRICD5MCRIP2MIR937AMDHD2C2ORF81AMIGO3IFITM3EVI5LMIFLRFN4NME3TREX1MZT2AMIB2
Genes (23): ACSL5, AMPD3, BMF, CCL20, CHST2, CLEC4E, CXCL8, FOSB, FST, ICAM1, IL33R, INHBA, JUNB, LAMB3, LTB, MMP1, MMP10, MMP9, NR4A1, OLR1, RASGRP3, SEMA4B, STC1

Column: 41598_2019_Article_42581.nxml--AJH-836
Genes (23): AREG, BMF, CCL20, DHRS9, DOC2A, DPM3, EDN2, FST, GJB3, HDAC5, IGFN1, MUC2, NIPAL1, PDLIM2, PLEKHA4, PSMG4, RELL2, ROS1, SOX8, SPEG, SPTB, SYT12, TINCR

Column: 41598_2019_Article_42581.nxml--AJH-1512
Genes (20): AMDHD2, AMIGO3, BRICD5, CHTF18, DPM3, EVI5L, GNB1L, GPSM1, IFITM3, LRFN4, MCRIP2, MIB2, MIF, MZT2A, NME3, PSMG4, SCAND1, SPEG, TRAPPC5, TREX1
